Paper: PMC6742646
Source: Rummagene, which extracts columns of genes from supplementary tables. Genes are given as human symbols even where the study used another organism, and not in the table's order.

Column: 41467_2019_11959_MOESM11_ESM.xlsx-SD7_-_Drug_Targets-Gene_name
Caption: SNVs were tested on drug-metabolizing enzymes and 12 of them were disruptive. In addition, 22**7**  Supplementary Data 7
Genes (785): MAB21L3, PLOD3, EMD, C4orf33, SRM, SPMAP2, CDK4, ZBTB43, RNH1, TNIP1, USH1G, HEXIM1, GMDS, FBLIM1, SPG21, ASNS, SEPTIN12, MOS, RBM46, CCDC106, MCEE, KATNAL1, MPG, RNF41, BLMH, ZNF366, NUP62, ARFIP2, TNP2, DPYSL2, ZNF329, XRCC4, CCER1, NCK2, METTL21A, TOB1, LUC7L2, CCNH, AHCY, ZKSCAN4, RAD54B, ALDOC, SAXO1, CRCT1, CDC26, ROPN1, MOAP1, ZNF544, PKNOX1, KRT13, APIP, GPKOW, ARHGEF3, FAM114A1, PLEKHG6, MYL6, PHF21A, MINDY3, CETN1, AKTIP, MYG1, PACSIN2, ODF1, SH3GLB2, ECH1, UBA2, ZNF165, SOX2, P4HA3, ADRM1, PDCD10, SPATA2, CRACR2A, CCDC70, ZGPAT, EIF2B2, PNMA5, ATF4, RPGR, PAK6, MAPK9, ZNF774, BAG5, TEKT4, MSR1, COMT, HOOK1, TRIM17, PIN1, MLF1, GNGT1, TRAIP, KRT38, SELENBP1, MAPRE2, TTC14, MTMR9, RASSF7, BABAM1, GTF2A1, CCDC116, CRX, KRT40, OSGIN1, VHL, KRT79, APPL1, TCL1A, C22orf23, HAAO, FHL5, CGRRF1, VENTX, PEX19, TIMMDC1, METTL21C, BSCL2, NTAQ1, VPS4B, SNRPA, TFIP11, EFEMP1, CYTH4, CDC7, ZNF397, GJA1, IFT27, SPMIP4, ZNF263, ZNF414, SPRY1, CDK6, RAB3IL1, UBE2D4, ZNF398, RAD23A, ZNF655, SFTPC, LGALS3, DLGAP5, CAMK2D, ATOSB, SOX14, LRRC45, MIF, KRTAP12-1, DVL2, RIN1, WWTR1, BIRC7, SCYL3, NME1, PALS1, FTL, PDLIM5, TRAF1, CNST, PEX3, ATP6AP2, ZC3H11D, GMNN, NT5C1A, RBKS, PSMF1, GSTM3, ZNF559, FBXO3, COG2, KHDRBS2, INCA1, PLSCR4, UTP14C, EHHADH, VAPB, BICDL2, KCNK1, NUP54, LHFPL5, FCHO1, ZBED8, RNF126, TEKT3, TOLLIP, TP53RK, TRIP13, FBP2, ACD, KPNA1, CASP9, BDH2, LDLRAD1, NANOS2, MARCHF5, GABARAPL2, PHF1, KLF15, TSLIG3A, TBC1D22B, USP18, KRT20, ALG3, GMCL1, CCDC172, LENG1, APPL2, CCDC33, MAGEA4, GATAD2B, LHX4, TRIM27, TNFAIP3, CLEC1A, SH2D4A, BAG6, MAPRE1, SMAD4, CCDC74A, ZNF24, BABAM2, KANSL1, DMC1, TMEM51, PBX4, RADX, RBM15, LYAR, TRIM69, HPGDS, OAS1, DZIP1L, HBS1L, ZNF224, AKAP17A, FAM174A, PLAAT4, CYP4F12, BIRC2, ACSF2, GGPS1, PNMA2, PLEKHN1, NRIP1, KCTD6, MPP2, UBE2E3, NCF2, OAZ3, GCC1, TXNDC12, DDI1, HOXC9, VPS25, WDR4, FHIT, BOLL, KPNA2, WT1, KIFAP3, FOXP3, RFC5, BRME1, CDC42EP4, VPS37B, MRRF, ZNF227, RSPH1, PITX1, LITAF, AFAP1L1, CDA, GINS2, ACTN2, MID1, LTA, INTS4, CARD9, CIAPIN1, CD2BP2, POLB, COMP, ZNF512B, ANXA10, SKA3, SDCBP2, HSF2, ZKSCAN1, ARMC1, ATF2, HSCB, STXBP4, GATA2, ANKRD44, RAB39B, PRKAR1A, LCA5L, H3C8, LNX1, TULP3, CNOT7, PTS, SHC1, MLH1, SYT16, ATP5F1B, CHMP7, NT5C, FOXR2, CCND3, NPM1, TRIM59, RAD21, HMMR, TSG101, NPM3, NEBL, RBM17, POLDIP3, HIP1, MAD2L1, TCF4, IQUB, CBS, BUD13, CLOCK, ZNF490, AKR7A2, HSPA2, SDSL, EIF4H, ALKBH4, COQ8A, TM4SF4, CINP, MRPL28, C1orf174, SFT2D2, CCNB1IP1, SMYD1, FAM9B, ALKBH3, ZNF114, PGCKA1, SFXN3, RNF11, GCA, SEC23B, TNIP3, PDLIM1, FDPS, BTG1, SCAF8, ARL2, TMEM187, ZNF317, LDHA, ZFAND2B, GRN, GRB7, CCL4, SAT2, WWP2, DNAAF19, ACCS, PRKAG1, SYTL5, TRIM10, LARP4, BAK1, UBXN6, UTP14A, ASPSCR1, STAM, FTH1, RGS20, DZIP3, KRT18, CDKN2C, TAT, CCDC92, ASH2L, YJU2B, UTP25, CCDC42, FBXO11, ILK, APEH, GRHL2, PRR14, TRIM29, UPP2, STAT3, PKP2, TRAF2, MVK, TBC1D5, DHX32, BUB1B, ZFYVE9, PUS7L, CYP2S1, RD3, SYCE3, SRSF4, MED18, PDLIM3, NRBP1, GORASP2, EXOSC1, MTMR7, SYTL4, CTDSP1, XAGE3, CSTPP1, PSMB1, TNNT1, RSPH3, HBB, RARB, DCP1A, C3orf62, PVR, TRAPPC3, SDCBP, ASL, DTNB, SUPT4H1, MAP7, FAM168A, BTRC, GSTM5, GEMIN7, ALOX5, SNX15, AMPH, GSTA2, PDHX, NOL12, WAS, ARIH2, YES1, OIP5, PACSIN3, LMNA, DOK2, FSD2, EDC3, RNF8, RIPK2, FADD, BCL2L1, ATPAF2, RPS7, GCM2, LRCH1, TPK1, EDA, TP53, PAK5, GPBP1, LURAP1, BANP, YWHAQ, TPP2, ZNF223, POC5, TMEM79, PSMD5, SNRPA1, SS18, DBF4, NEUROG3, PDCD6IP, CCDC68, ZNF473, ESD, TBC1D7, FRA10AC1, CNOT3, PAEP, CREB3, DYNC1LI1, MIIP, MED20, SPA17, FANCG, GPANK1, TXLNA, STAMBP, COX5B, SUPT5H, CUL3, PYROXD1, SERPINI2, ZNRD2, RNF185, AMMECR1, GALE, RUSC1, IKZF3, HIF1A, NIF3L1, TCHP, CHN1, ACY1, BLZF1, STUB1, KRT2, PEX11G, XRCC2, KRTAP12-2, IKBIP, RAB5C, ADIPOQ, LDOC1, FAM107A, SPZ1, EXOSC8, MLX, THAP8, IRAK4, SKAP1, SETDB2, GEMIN6, TXLNB, FHL3, CASP6, GADD45G, RGS3, PIH1D2, ZNF212, TSPAN2, HSPD1, BCAR3, DOK3, EFHC2, GYPA, ARHGEF39, CEP55, KRT6A, RPP30, TSPO, H3-5, CTAG2, CASP2, BRMS1, RSRP1, ITM2B, NUDT14, TCF19, NFKBID, ARL11, ABHD16A, GPATCH4, GSTO2, DYNLT3, NXF3, PDE4DIP, EPS15L1, MAP3K20, ANXA11, CEP72, TRIM39, FAM167A, LNX2, HEMK1, CDKN2D, IFIT2, RINT1, ZNF488, MYLIP, MAGEA8, EZH2, SNAI1, BIK, EMG1, ZNF511, AK8, PTBP1, NUDT22, FXR2, PBK, OAS2, FXYD3, GSDMD, VTI1B, CYBC1, CCDC185, RRP7A, KLHL40, SUV39H2, CALCOCO2, RXRG, PSPH, COG7, DNAL4, ZCCHC10, NMNAT1, RFESD, NME5, NDOR1, UBL4B, ELOA2, HIF1AN, MYOG, AP4B1, AKR7A3, ZYX, SSX5, CSNK2A2, NUP58, HSD17B14, RPP25L, LCE1B, GMPPB, CDKN1A, EFHC1, SLC30A2, KRT33B, C10orf88, TCF12, TSPAN5, TXNL4B, RABL2A, ABCF3, BAAT, SORD, ZSCAN22, ACTB, ZBTB9, NAT8, BLK, DISP1, ARL2BP, UBXN2B, NGLY1, DEFA6, MIF4GD, DNAJC30, TRAPPC5, DBF4B, PBLD, GOPC, TSGA10IP, S100A2, ZNF747, ABTB1, RAB4A, LGALS14, HOMER3, UNC45A, NOP10, KIF20A, CRYBA4, PRDX3, GMPPA, DYNLL2, NUTM2F, TCF25, RPN1, EIF2B1, NOXA1, CSN3, CSGALNACT2, PSMD9, PNP, TOP3B, WDR83, NDC80, EEF2KMT, CDKN1B, FMO3, KRT86, L3MBTL3, PTPA, PRR3, FAM13C, HNRNPR, MRPL11, SSX3, SP100, EFS, SULT1A1, RNF115, NADK, GNMT, HCLS1, FRK, SKA1, RAD23B, CRISP2, CHMP4A, SPMIP9, BHMT, KRTAP3-2, FUCA2, KRTAP26-1, SLC7A10, ZNF264, HOXA1, UNC50, G2E3, DNMT3A, DCANP1, PRKAB2, GFAP, CD40, C8orf33, ACY3, CTBP1, CBR3, IFIT1, CBLB, SLX9, GEM, PPP1R16B, ZNF502, FKBP6, VPS28, ARL16, PCNA, GPS2, PHYKPL, MAGEF1, AKAP9, GORASP1, CFP, RAD51D, OTUB2, KLHL2, THAP7, SNF8, SMAD3, CERT1, FBP1, GAB2, ZNF302, GLTP, CCDC60, STX3, RHPN1, DCXR, VPS35, DR1, USP10, KRTAP5-9, CTPS2, SH3RF2, CCNDBP1, ZNF785, GLUL, WASHC3, AMOT, CCND1, PIK3R3, PACSIN1, SLC35A2, ERP27, LCOR, CLIC3, PGBD1, FIS1, RARA, FOXR1, FLAD1, FHL2, TTC5, PHAF1, CREB3L1, EXOSC5, SCNM1, CDK5RAP3, PBXIP1, EIF1AD, LRATD2, PLCD4, ZNF581, PNKD, EIF4EBP2, PRKG1, ZSCAN9, FOS, LSM7, ZBTB49, CABP5, MTUS2
